Paper: PMC9548707
Gene lists read by software from the paper's tables and supplementary files (Rummagene). Names were converted to human gene symbols, whatever the organism studied; row order is not kept.

Column: Table_1.docx-0-Antibody
Caption: Click here for additional data file
Genes (9): ARX, CA12, CD276, CDK4, CDK6, GAPDH, MGLL, MMP9, S100A13
